Paper: PMC5712120
Gene lists read by software from the paper's tables and supplementary files (Rummagene). Names were converted to human gene symbols, whatever the organism studied; row order is not kept.

Column: 12863_2017_569_MOESM6_ESM.xlsx-circRNA-geneName
Caption: 2 (Additional file 2). We also identified 5913 circRNAs in the non-induced group and 31**6**  circRNA_differential expression.xlsx Differentially expressed circRNAs identified by RNA-seq (XLSX 312 kb)
Genes (1123): PHEX GK USP37 TECPR2 CDK17 GPR176 SMURF2 PSD3 PCNP TNRC6C SMAD4 DLG5 ARHGEF4 RANBP17 RNF13 VPS35L SOBP TTC28 GPN1 USP34 TRIM44 KPNA3 BMP2K ATP13A3 ZFX TRABD2A SRGAP1 AGAP6 KCMF1 ZEB1 XPO1 COQ6 ACTR1A SUSD1 ETV6 FSIP1 TRAF3 CEP112 TASOR JADE2 MON2 STX6 HIPK3 LUC7L FLI1 RBM39 BARD1 ERI3 PAIP2 DCTN6 SCMH1 NEDD4L ARHGAP21 PKD2 EIF5B TAB2 LARP4 FIP1L1 MYO1E MNT GLIS3 IFT46 TRIM37 EVI5 GAB1 ZNF714 SEC24B AKAP12 BRPF3 CARM1 AGTPBP1 SETX ATOSA CTNNBL1 EMC3 STEAP1B NUP107 TPM3 RAPH1 TMEM245 VPS54 ANKS6 SCAF8 RARS2 GGCX NCOA2 VPS8 PRPSAP1 SNX7 TMEM87A NAV3 ARHGEF12 PTBP3 INPP5K MYH9 NT5C3A DYNC2I1 SSH2 XYLT1 FBXW8 RABEP1 WASHC4 KIF20B BTBD9 SENP2 NOP14 BPTF TEX2 FN1 SERPINE2 CCSER2 PAPPA CTPS1 TBCD SEC24D WDR62 BUB1B UHRF2 KCTD3 SPICE1 POLB REV3L ATAD1 NOL10 SLC20A2 TCEA1 PDLIM5 PANK2 GTF2I CATSPERT COMMD7 PSMG2 UBR4 NEDD4 SEC22C ANKRD11 HERC4 ELMOD3 ATP11A RAPGEF2 SYNE1 CYBRD1 AMOTL1 MICU1 SMO SMURF1 ANKRD12 PSMA4 RSL1D1 PNN ATAD2 AP3D1 ZNF426 ATP8B1 TBC1D1 MFN2 RNF150 DRAM2 EEF2K RO60 WDR1 TPM4 IQGAP1 MTNAP1 ERC1 NQO1 RPS6KB1 MRPL2 RCOR1 DIS3L2 OGA HYCC1 ANKRD36C SH3KBP1 PPP1R13L DPP8 SMC5 POLR2M STK10 RBM6 PLXNA1 KANK2 ZDHHC5 SNX9 MAP3K2 CSGALNACT1 SLF2 ZKSCAN5 NCOA3 ETS1 TRIP4 FAM171B NUP93 LAMC1 PDS5B LARP1B DHRS3 SAP130 R3HCC1 TNPO3 SEPTIN9 MTMR3 RHOQ PRDM5 PIGN DNAJC16 NAA15 GFPT1 EYA3 KHDC4 DIP2B PRKCI SLIT2 TNS3 GNB1 DYNC2H1 THOC2 MIA3 C8orf44-SGK3 TRPM7 ZC3H7A ZSWIM6 ZNF644 SEC11A ASXL1 CEP192 APPBP2 BLVRB NAB1 IFI16 DHTKD1 VTI1A FTO SRPK2 DDX21 SETBP1 PCMTD1 SDHA TNPO2 PAN3 MACF1 MAN2C1 RAP1GDS1 COP1 NRG1 TIAM2 NME7 PLEKHA5 DCUN1D4 ITPA NAP1L1 MEMO1 RACGAP1 GLCCI1 RNF34 FCHSD2 STAT5B HSPE1-MOB4 EYA1 PDIA5 ZC3HC1 ST6GALNAC6 CCDC66 ZNF227 AP4E1 ARFGEF2 LRP1B BMPER RUFY2 SF3B3 DIAPH2 JAK2 ASH1L STON1-GTF2A1L GGA1 LDB2 GOLIM4 CARMIL1 MTCH2 PSPC1 DNAI4 CDK12 ZMYM2 MTHFD1L UNC13B GTF2F2 NBEAL1 DTNB APLF POLI E2F6 FNBP1 KCNK2 CABIN1 PALLD NDC1 INTS10 GAS2L3 PACSIN2 STK40 SFMBT2 ZFHX4 SLC30A9 KIDINS220 BAZ2B SDCCAG8 MPDZ KATNA1 RAD51 PTPN9 GSE1 FSCN1 AK5 MDN1 ZNF438 DDX6 TFDP1 SLC31A1 CCNY ST7L MPHOSPH9 RAB1A SCAPER FGGY PEX3 LRRFIP2 CORO1C FECH NOP58 NTNG1 SPAG9 GNB4 ANGPT1 SMARCC1 CASP8AP2 RPRD1B SETD2 PKN2 CNN1 AFDN CDK19 GNAS VPS13D NECTIN3 NUP35 ILRUN MTMR14 PRKG1 PPP1R7 SENP6 CEP85L CHEK2 SSR1 SMG1 HIBADH IFT122 PCSK5 ATXN10 HACE1 NACC1 FRYL CSE1L ADAMTS6 ZFAT DOCK11 GSK3B USP3 ARHGAP26 ADSL ATP9B DYNC1LI1 MAP4K5 ZZEF1 TTC39B MED12 GRK4 SSH1 MTPN ATAD2B TTC13 UGDH NFS1 ZNF652 PTPRA ARMH3 PPL MARCHF7 ANAPC2 ITSN2 HSP90AB1 NAA25 PRR14L APBB2 CRTAP REV1 CUX1 GOLM2 GLUD1 TNRC6B ZNF3 ARCN1 LRP5 DBP USP46 PPP4R3A DSTYK COPS3 KLHDC4 YAF2 KATNAL2 YEATS2 CSTF3 EIF2S2 TFE3 CAPZB MAP2K4 PDE4B CLNS1A SERBP1 CCDC47 ABCA13 ILF2 TSEN2 FBN1 IBTK KANSL2 CORIN PDIA3 UQCRC2 PAPPA2 WDR11 MFSD11 ZWILCH DDX50 SAMHD1 MGRN1 ZC3H13 DENND1B HNRNPH1 MAGI3 SOD2 CDR2 FN3KRP HECW2 PLEKHA2 ABLIM3 EFR3A ANXA4 SLC9D1 AFG2A NRF1 RAPGEF5 PRUNE2 ZNF224 GMPS TCF25 ANKRD30B PALS1 ZNF431 SLC12A9 UTP25 LRBA NSUN2 IDH3A ZZZ3 PRELID2 CTNND1 MYO1A NBAS ZNF44 AHRR SKA3 SUPV3L1 AKAP10 MBOAT2 TIMMDC1 PTK2 CCDC88A LAPTM4B ATR DNM2 JADE1 PRKRIP1 PGS1 SLC14A1 ZFAND4 TIAM1 CACNA2D1 HMGCL PHF20 UBR2 PUM1 HSPA4 ACOX1 AGFG1 CDK13 ANKLE2 POMT1 PRKD1 UBR3 HSPG2 WRN HSD17B12 HUWE1 MACROD1 RCAN3 UBA6 LRCH3 MARCHF6 EHMT1 L3MBTL3 BANP ITGA11 NAT10 AMFR PTPN14 DENND1A NSMAF SMARCD1 POLDIP2 ATG4C TMEM135 ZNF331 PLOD2 STXBP5 NRDC SKIL KIF16B SEC63 WDR70 UXS1 CANX UBR1 ITCH CCDC62 PIKFYVE PPP6R2 PCNT PIK3CB RTN3 VPS13B INPP5A GMDS NUP54 INPP5B CREB3L2 DIAPH3 CUL2 MELK LNPEP ADAM17 CCPG1 DOP1B CFLAR PDGFRL FRMD4A TRNT1 NLK TATDN3 UTP18 UBE2K KDM4B CAPRIN1 EIF2S3 SCLT1 AXL CKAP5 RPS6KA2 CPT1A COMMD1 TCEANC RPS6KC1 SNX29 ACSS3 ECPAS TACC1 UBXN4 CNN2 KCTD10 CDC27 USP13 N4BP1 ABL2 ALG10 CDC14B SF3B1 GSPT1 VPS13C TCFL5 MED1 CRIM1 SPTBN1 AOX1 SPATA13 STK24 GOSR1 POLA1 AHNAK CRPPA EXOC6B UTRN IQGAP3 PIP4K2A BRD10 SND1 GGA3 GLB1 ADARB1 RNF144A ZNF562 PHLPP2 CLASP1 ADAMTS2 CCDC134 MKLN1 NCOR2 ALDH7A1 TRIP12 CHD4 EEF1AKMT1 PLCB4 BICD2 SPTAN1 NHLRC2 ADD3 DCLRE1C PCCA FGFR1OP2 EP400 CYP51A1 PARP8 SGMS1 MAPKAPK5 AFF2 BACH1 HAGH FARP2 TNPO1 FAF1 HABP4 LAMA2 FARSB TANC2 NEK10 ACTR6 MYO9A ZNF346 ANXA1 VPS35 GINM1 UEVLD MCTP2 ASCC3 RIN2 PCNX4 ITFG2 SEC31A ATP5F1C FARP1 KLHL8 TRPC1 XRN2 TTBK2 EIF4B DLG1 OPA1 ITGBL1 ZNF215 GLRX3 AP2A2 PDS5A CLIP2 NDUFA10 RYK CLEC16A OSBPL1A DGKI ATF7IP PRKCE DPM1 UCHL3 SIAE ITM2B NEK11 PPP6R3 PTGES3 SQSTM1 EIF3A DDX17 PIGH CLK1 LCORL NCKAP1 ANKRD44 CBR4 ZC3H18 HOMER1 R3HDM2 UACA MLH3 SPG7 YAP1 SH3RF3 ZBTB20 DCAF6 HNRNPLL TAOK1 HAS2 COG5 DNMBP PLD3 GLTP SERINC5 RBM34 PSMD11 ATP6V1H PHF14 FUT8 WDPCP USP25 MAD1L1 EPS15 WDR41 SPECC1L EMC2 SORD CEP57L1 USPL1 CSGALNACT2 MDGA1 SDC4 SEMA3C LEO1 RNF114 CPSF2 FIRRM ANKHD1 RARS1 CNOT6L VPS50 ARHGAP10 ZNF608 TENT2 CBLB RICTOR LARP4B FBXO38 SVEP1 USP7 IFFO1 EP300 MRO CBFA2T2 USP48 WDR37 GNA11 ARPC1A ZFR IFTAP SFMBT1 CDC23 STXBP6 PPIP5K2 ZNF649 PCNX2 PRELID3A GBF1 CACTIN FOXP1 GARRE1 LYST STRN3 ZNF423 LTBP1 DROSHA KNSTRN CDC42BPB PINK1 LUC7L2 PIBF1 AGPS CAMK2D FLVCR2 TMEM63B PODN DHPS UBASH3B GCN1 SPPL2A SNX14 ZNF12 BLTP1 NEK7 CNOT6 HECTD4 HOOK3 PEAK1 SMAD6 STX17 UMAD1 ASPH EIF2AK4 CAMK1D TOP3A ZFYVE28 DYRK1A GON4L DDX60 MYO9B ZSWIM4 KIAA1958 LRP1 RERE PPP2R2D DDB1 STXBP4 STX1A CIZ1 TBC1D8 COPG1 PRRC2C LONP2 GDI2 PAAF1 PRKAA1 OAT DAGLB KMT5B VPS53 CTNNA1 MAN2A1 UBE3A RBM14-RBM4 SMYD3 MEF2A TTC39C ASAP1 KREMEN1 GPATCH2L HMGB2 SVIL CRAMP1 NAV1 STAT3 NCOA6 FBXO7 HIBCH USP47 RAI14 HELZ RNF138 FMNL2 NPLOC4 GAPVD1 SLC38A9 PARP4 GRAMD2B NSD2 AFF1 TMX3 IDH3G G3BP1 ACSL3 MAP4K3 STAM2 CPSF6 DUS2 DOCK5 LDLR DNAJA1 PRKDC HERC1 RBM5 VIPAS39 UBE2J2 MLH1 EIF2D MYLK PFKFB4 SLC38A7 SIPA1L1 PATJ EXOSC10 ATP5F1B UBA2 SCAP PCNX1 PROSER2 TNFRSF19 RNF214 C3 STK39 RUNX1 CHMP5 FARSA KDM6A CEMIP MRPS5 EHD2 BRWD1 LTBP2 NKIRAS2 RAB7A PSMD9 RNF169 NHEJ1 PLCE1 DNMT1 PIP5K1A SLC66A3 OMA1 CALD1 SEC24A NDUFB5 NFX1 GSR MAPK9 LDLRAD3 ATP9A ECSIT TCP11L1 GPBP1 GYS1 FAM193A KAZN EBF1 AKAP13 CCDC18 PSMD1 RNF19A ATM AKR7L ABCA1 PITPNB ITGA8 MCM6 DNAJB6 HPS5 BBX SATB1 ZNF568 RNF216 DHDDS NBPF10 KIF1B RASA2 DMXL1 XPNPEP3 AP1G1 FUBP1 EIF2AK1 CNKSR3 GNAQ ZNF638 B4GALT2 SPATS2L ABHD17B INO80 EIF3M ITPKC BBS9 SMG6 SLC4A7 HIF1A HECW1 METAP1 DCLK2 GOLGA1 CDH13 TRAPPC13 GMIP ADAM9 TLK2 UBQLN1 NSFL1C BCAT1 NFATC3 DDI2 NRP1 QTMAN FANCA XRCC6 IRAK4 SPART CSPP1 IMPDH1 NSD1 BIRC6 EPG5 EXOC4 DENND5A SAMD4B KDM1A ELF2 TRA2B TRPS1 DYM PRRX1 BRF1 CEP350 LMBR1 COG2 CEP162 SPAG16 USP14 RPGR SPG21 RAB6A FBXO9 HEATR5A NEMF PAPOLG HSDL2 VEGFC PPP5C MMD UBE2V2 IARS2 HIPK2 TBK1 DOCK1 IGF2BP2 UBAP2 UGGT2 CALCOCO2 RALB NAV2 TFDP2 SPECC1 DDX5 USP33 MT2A SBF2 SATB2 TRIO ARID1B MED28 KANSL1L KAT6B DNAJC6 HGS CASP9 COL11A1 RBBP4 ANPEP MARK3 GOLGA3 MYH10 ARFGEF1 PDE8A PRKCA WDFY3 MGAT5 ERCC6L2 TBCK ZNF585B FAM177A1 ZNF197 ZNF827 PHLDB2 FBN2 SPATS2 CMPK1 SASH1 ARID4A SP100 NAXD FHL2 MTR PHF21A MATR3 FAM120A CDKAL1 OSTC ARSB GLG1 ZMYND8 NUCB2 MIB1 RACK1 CLTCL1 DCLK1 ARHGEF28 CTNNB1 PXYLP1 PSEN1 RFC1 CCNT2 AP4M1 AFAP1 FYTTD1 ESYT2 NFIC PRKAR2A SUZ12 TCTN2 DNAAF9 MBOAT1 TUBGCP3 RANBP9 TG TMEM181 RANGAP1 DNMT3A PPP2R1B NF1 SPTLC1 HNRNPUL1 TRAPPC8 MAP2K1 TBC1D22A NUAK1 PLCB1 R3HCC1L KMT2C RHOT1 PTPRG RUNX1T1 LMBR1L SAFB2 VPS33B DIP2C PICALM

Column: 12863_2017_569_MOESM7_ESM.xlsx-mRNA-gene
Caption: induced group (Table 2) (Additional file 3). In addition, 66,134 mRNAs (non-induced group) and 52,22**7**  mRNA_differential expression.xlsx Differentially expressed mRNAs identified by RNA-seq (XLSX 240 kb)
Genes (1510): GALM RNF185 LMNA SERPINH1 MACIR PPP1R12C PPP6R3 SBNO1 VPS33B SZRD1 DCUN1D2 GALK2 STARD5 ANAPC15 RORB P3H3 MIF4GD IBA57 DNM2 RPS3 OAZ1 ADAMTS3 ITGA8 NDC1 PPAT ARL6IP4 NUMBL IGSF8 ZDHHC4 PNPLA4 NCKAP1 TMEM107 MRNIP ZNF678 CD14 NAA38 SPATA6 ZEB2 CHRD ANO6 BTBD8 CTTN METTL8 MXRA5 PLA2G15 PTGES COL6A2 ZNF549 ZNF329 PPP2R3C MTF2 PALLD ZNF606 APOBEC3H RANBP3L APOL2 DLST PICK1 NAV3 RPL37A PIK3IP1 CPEB1 TRIM32 DHRS12 DUSP1 SERPINB8 ZNF557 PARD3B CUX1 RNGTT TCEA3 MRPL49 ARHGEF11 ESPNL ZMYM1 EGFL6 SCN11A S1PR1 TGFBI UBAP1 PACS2 SEMA3A ABCC10 KLC1 PARD3 FTH1 NPM1 SERP2 ZNF528 TMEM17 TRNP1 ZNF391 FKBP5 UQCC4 ZNF469 CDH11 ABR GNG2 ROBO1 PCYT1A ZNF57 CHM HYCC1 TRABD DVL2 SENP3 DHCR24 DAPK1 CPA4 U2AF1 RANBP10 FAP RHOC PRKAG1 DGKE KLF7 MRPL24 ZC3H7A PLK4 KAZN PICALM EMC2 LGR4 CH25H ACY1 TLE5 PRDM8 CHRM2 CPSF4 WDR74 SHBG ALPK2 FAM219A SDC1 EML4 AKAP12 MED12 PDXK ANKRD1 STAG2 NAGA TSC22D2 PTK2B SMTN RNF207 EBF1 PLCD1 BCL9L ACADSB RPL8 ACAA1 AMBRA1 NT5DC3 SCAF8 DYNC1H1 PREB NAALADL2 LMBR1L CBLL1 UBE2G1 TUBB4B UNC119 NFATC4 USP14 UBE2H PLEC USF3 CARS1 USP40 ZNF234 CCNP S100PBP WFS1 BIRC3 USPL1 DNTTIP1 AP2M1 SEC13 CAST REEP2 PCDH9 TMCO4 SHMT2 ST3GAL5 ROGDI ANKRD10 ZBTB7A CNEP1R1 POLR2H TSPAN8 TULP3 MGAT4B USP3 ZCCHC14 ZNF43 LARP4 CLDN7 ARLN ACTB CNN3 JPH2 CACNA1C TMUB2 WASHC4 CASP10 MXRA7 NNT PGD KIAA1549 GABPB2 HMOX1 GLG1 NRSN2 STK4 TSC2 NVL CHIC2 APC SERTAD3 PPM1G ID3 SLC17A9 NHEJ1 RASGRF2 KICS2 NXPE3 RBM26 MAPDA FBN1 YIPF1 MRPS35 EPHB3 IL6ST CCND3 COL12A1 VPS13B MIF MAN2A1 SEC31A NDUFAF3 ACTG1 WSB1 GAK GDNF TOP3A NEK1 PCSK9 MKNK1 BCL2L2 TNFSF15 DTYMK DDT MFGE8 FGD6 GALNT14 NFATC1 EIF4A1 RBM12B SH3GLB2 ALPL ANKRD54 RHOU CANX TBC1D9B CASKIN2 CCND1 CCDC66 DIO3 SAMHD1 B4GALT2 PCNT TUSC3 SUSD3 HDLBP NFE2L2 LRCH4 ZNF142 EPS8 SRPX2 ELAC2 SLFN5 DERL1 DST MAOA NHSL1 BAZ1A NSD2 DEDD TNXB CDCA8 ITGA7 PTCH1 TXNIP CALCOCO1 FANCD2 XPNPEP3 PTK7 KCTD21 CAPN15 PLA2G4C H4C12 KITLG NR1D2 MCM3 NOP2 NUDT1 POM121C PHRF1 HIC2 ABCA1 ARL16 OLFML2A PKIG TMEM52 MICU3 IFT22 CPT1C CLCF1 SYN3 PARK7 CXCL12 VPS26B SLC5A3 TUT1 GSK3A NHLH2 SLC25A42 TM4SF18 SEPTIN9 CEND1 FLNB SUPT5H CEMIP TRAPPC8 VPS53 NDST1 PTER ZNF596 ZFP14 ALDH3B1 UGCG AP3S2 SNX1 FAM76A DNMT1 LYPD6B ALDOA PAX9 ST6GAL1 PXDN SAA2 LAMA3 GSN IGF2 PRPF40B ADAMTS9 CBLB CYRIB TSPYL4 BCAS3 ANKZF1 KCNK6 ABCC5 LRRN4CL DLGAP5 UBC TMEM258 ZSWIM4 RGS11 TLR4 ADAMTSL4 SLC17A7 ATG14 ADAMTS1 ALG3 ZMAT3 H1-4 KLHL26 DNASE2 UBAP2L FOXO1 CBLN2 TMEM171 COL11A1 ARRDC2 ARAF BNIP3L MTSS1 RNF24 GNG12 SPINT2 CNN1 FGFR1 MX1 RGS10 ZNF2 ASTN2 PROS1 MMP11 WDTC1 ADM UBXN6 SNRPA1 ACIN1 NACC1 DHFR CLHC1 KHDC4 EIF2A COL1A2 ARMCX2 THOC7 AVPI1 OCA2 KMT2A TMEM25 ZSCAN18 GBP2 PDSS2 TTC7B UQCC1 TNFRSF1B ELN PTGS1 OSBPL7 TTC3 RPP14 PPARD ZNF707 ATP5F1A SOX4 NDOR1 LTAP1 ELK3 ENAH MYO10 PSME3 CAB39 IER3 SLC27A1 AMZ2 ARHGEF28 CYS1 DPP3 AP2B1 LRIF1 PTPN13 UBE2D3 HELLS PIM1 SLC10A1 GRINA MAP4 PSENEN RPL19 COPS7A DDIT3 CGREF1 ZNF84 RBM5 DENND11 ASPH TUBA1B IFFO1 ZNF341 TJP1 ZBTB34 KRIT1 ATP2A3 ANKRD6 ADGRA3 HSPB1 RRAGC PLXND1 DPF2 COL14A1 TM4SF1 PCGF1 MAPK13 THEM6 ASXL1 NUDT11 GMPR2 EDEM1 UBA3 SLC35C1 TNPO1 VASP FBXO3 PSEN1 MAGI3 UBXN7 CHST2 FOXN3 ZNF526 ABCB4 LETMD1 EXOG RBAK PDCD6IP FCHO2 CROCC SLC25A3 ADARB1 GASK1B ITSN1 LRRFIP1 ST8SIA1 CD46 DTWD1 PHF20 EP400 MT2A ZNF667 PATJ TRNAU1AP MCM4 CYP26B1 ELP4 PTPN4 SRSF10 RNF139 NREP ABI1 WNT2 SAT2 NCSTN ZNF292 ZNF304 PTBP3 OPRL1 EEIG2 TUBA1C ZSCAN23 PTPRF CALB2 GJC1 EMG1 TRABD2A SMARCB1 LIF ZNF546 FSTL3 SMAD3 NUCB2 RPS9 NICOL1 BTBD3 SOX15 SLC7A6 LDAF1 DDX19B GOLGA8O ALDH3A2 POC1A CDK16 DMAP1 CPPED1 LCOR CMKLR1 MGLL RERE SERTAD2 TCTN2 CAPN5 CCSAP COL5A3 ZNF385D BRCC3 HEATR5B NATD1 CAMTA2 EXOC7 AOX1 IGFBP2 KLF15 RGS3 WASF3 NCOR2 TMBIM1 ARSB PAICS TPBG TMT1A VMO1 CPNE1 ATN1 PYGL PPID ACAP2 ANGPTL2 MIS12 FAM149A FAM131C GPD2 DHCR7 RAP1A FCMR IRAK1 ACTR2 SLC38A5 RAB33A MOV10 LIMK2 ZMYM4 VPS52 URGCP NME5 IMPDH1 LRP1 ARK2N PEX2 SYT11 TENT5A RP9 MRRF STAT6 KXD1 CLSPN ASCC1 ASCC3 CENPH GTF2I ALS2 TRIM35 RAB11B AGTR1 IRF7 EFNB2 SPAG16 NDRG4 DYNC1I1 IPO4 CSNK1D FADS1 THBS1 MROH9 IQUB SOS1 DDX5 RPS18 SNX9 SDCBP HIGD1A SORT1 ZNFX1 FUCA1 NPTXR RPLP0 EIF2B5 MMS19 ZNF880 VPS13A TMTC3 PPIG CLTRN SLC9A6 CTNNA1 CCNF NAMPT CSF1 RARG ARHGAP29 PARP6 MMP17 DTNBP1 MROH8 JAK3 CTF1 PEX1 BDKRB2 ITPA FBXO21 CALR SNX27 DRAM1 CACNA2D3 SLC37A3 ZNF143 DNER RORA PRKD3 EVC2 VCAN EIF4A2 PITPNB SLC14A1 SIRPA DIS3L2 IFT140 KRTAP5-7 CFAP298 THSD1 PPM1K CEP295 ARNT DNAJB4 NMT1 HSPA8 GART GTPBP10 ACADS EEF1A1 DENND4C H3C2 SLC6A6 FASTKD4 APOL1 NEK6 NTMT1 DPT ZBTB16 TMEM33 TMEM222 ADAMTS5 ATL3 BMPR1A IGBP1 PLS3 CX3CL1 BFSP1 ZFYVE1 DOK4 RPL4 ZNF692 PLXNA2 ZNF627 CDKN2AIP EIF4G1 SETDB1 TIMP4 TCF19 PKM NFAT5 ARRDC4 ELOVL5 SGF29 ZNF195 CLN3 LTO1 CCT3 TCEANC ANGPTL4 ARHGEF40 VPS37B DYRK2 EML3 MAGED1 JMY ZNF845 RGMA SPSB1 LBR ZNF34 SLC3A2 ITPR1 CFD LRP12 FLT3LG C14orf132 LARP6 FEZ2 TSC22D3 ALDH3A1 POLR2J2 OSGIN2 DCTN1 ZNF639 TSPAN5 PLXNB1 ROMO1 BASP1 GSAP SQSTM1 WWOX MPP4 UBXN1 KREMEN1 CHIC1 FASN ZBTB42 SSB ARL4A ZCCHC4 SRRM1 POLR2B HCCS UBLCP1 TNFSF4 TMEM67 RHOB TIMM44 MATR3 SCRN3 RPL17 MEX3B SS18 ERFE SHKBP1 FAM131A SH3BP4 SMC2 FANCC IKZF5 POC5 RBM10 ZFYVE19 STMN1 GUK1 NEXN RNF146 INPP5B ATIC CTIF RHOBTB1 EEF1E1 CEBPB SMPD1 SYCE3 DDX31 SLC43A1 ME2 DEPP1 CLUH SPRY4 RACK1 ANTXR2 ZNF207 MKX ZNF160 VAMP4 UBE2O APLN BIRC2 MARCHF8 TSPAN11 GJA1 CSNK1E TMEM260 N4BP2 UCP2 TRAPPC11 RBPJ IFNGR2 RNF130 CEP162 APP KIF25 RPS10 YAP1 RGCC CXCL8 NAB2 IER5L CASC3 MID1 CHPF2 ARSJ NDUFA10 EPC1 DNAJC16 ZBED8 TGFB2 YDJC HACD2 KMT2B NR1H2 AHCYL2 EIF3L GFOD2 JOSD1 GRK4 QTRT2 TFPI2 PACSIN2 SFXN5 FAT1 CYBC1 CCDC3 ADAM33 RFC1 ZNF780A CXCL1 MANSC1 PTPRK CYTH1 GIPC1 RARB QDPR ST13 GOLGB1 RPS5 LGALS1 PDGFRA RPL31 CSRP2 FIP1L1 COMT C5orf22 NAALADL1 PKN3 VMP1 ATXN2L GAPDH ACSF2 LEPR VPS35L BSCL2 GPM6B THADA ATP5MF AKT3 GINS1 DZIP3 DNASE1L1 TOMM22 CES4A PAFAH1B1 MSRB3 ITPRIP ZNF664 TUBB2A PSD3 SLC16A13 LEPROT EEF1D NSMF C20orf96 HOOK2 NR3C1 COLEC10 TEAD1 CLCN2 ORC1 COTL1 HNRNPL MAF APCDD1 DLG5 PNPLA2 KIF13A INTS6 CAPN1 SON FRMD6 UBAC2 PHACTR4 ZBTB4 IFT27 ATP11A CYP2R1 WDSUB1 CDH2 DUSP5 NKTR PHB2 PARP16 PRELID3A TAF1D CHAC1 LDHA NDUFS7 NFE2L1 MRPS28 H3C8 CEP350 SP1 NDP CSDE1 MBD1 YTHDF3 TTC13 ARRDC1 ABHD17C ELL SAXO6 RPL3 CACHD1 SMARCAD1 P4HB SMARCC2 NAP1L1 MARF1 IFITM1 FZD6 PDE4DIP MECP2 ACD TMF1 SMAD5 CLTC ATG4B VGLL4 IL15RA NFYB SUSD5 H6PD RPS15A SLC35B1 GNPNAT1 RASSF8 ATG16L1 NOTCH1 CDK12 KANSL3 HERPUD2 RNF41 SLC6A9 ZNF507 EXO5 LRIG2 SCD TPT1 PNKP RRAGB CAND2 PLA2G4A ALDH16A1 GPNMB SHANK3 GMFG GLI3 PKN1 ACLY ULK3 SNAI2 ACTA2 KMT5C PBXIP1 FBXW8 MYL6B DCAF10 CIMAP3 TRIO CRIM1 OSR2 CDC42EP3 MYLIP LRRC17 HIPK2 AP3M1 TAC1 ARHGEF10 WTAP PTGER4 MFSD12 ESR1 MAP4K2 DHRS3 KATNA1 INHBB DDB1 ANTXR1 CDK2 RBM22 ARHGEF2 DHRS1 SDHA FBP1 FADS2 S100A6 CD44 ALG13 GOLGA4 WDR45B ABCF3 GUSB BDNF ATP2B1 NUBPL EDA2R PREX1 MORC3 TAF4 DOK6 HINFP DIP2A NET1 BGN PLAU C1R ICE2 ZNF300 GCNT1 FBXO33 THBS2 MGAT1 CDH6 COLEC12 COL1A1 NMRK1 IARS1 ZNF282 MMP7 ZNF772 KDELR2 CDRT4 NAPEPLD TGM2 CPAP ZBTB49 AKAP9 ANPEP CFH GPX3 TFRC SPTAN1 ZNF562 FSTL1 SDF2L1 DCN PRKAG2 SOCS6 NUP160 ANKRD35 FMO3 NEK4 COMP MTMR11 MTBP BBC3 MRPS2 VPS54 DICER1 CTDSP1 CADPS2 RNF150 ADRA2A CTSB VDAC2 STX5 UBASH3B H2AC16 GLMP RRAGD ATP2C1 API5 FOXO3 CCN2 ZW10 SRPK1 RNF220 RPL38 RUNX3 NDNF EXOC1 CLCN4 HAS2 ZNF605 SUMO3 ABCC1 ZDBF2 VARS1 SEC24C MYO6 GOLT1B ADGRL2 KCTD10 APBA2 CIAPIN1 PHKB ARF1 NFXL1 IGFBP6 MYC CLCN3 NEGR1 TNPO3 FLRT2 KIAA1671 TCEAL4 RUNX1T1 FLNA CREBRF F10 TRIP10 NANOS1 GLT8D1 DORIP1 MKI67 IFRD1 SNW1 APBB1 PANX2 TRAPPC2 RPS20 IMPA2 IGFBP3 C1RL ZYX PLAAT4 COL6A3 NSD3 FUNDC1 SEMA3C PPP1R12A FPGS CHD3 ZNF3 ANKS3 ZNF263 COL7A1 GTF2H3 KLHL23 LAMP1 MCPH1 NYNRIN DCAF8 TGFBR2 ITM2A ALG10B CRYZL1 PLEKHM1 ZNF672 DENND3 LAMA4 RAC3 ZC3H14 USF2 NEK2 UNG CUL4B ACTR3B TNS2 SERPINE2 S1PR3 ITGA10 FOXC2 PDCD2 LTBP3 NUB1 CKS2 NUAK1 JMJD6 EHBP1 NEU1 PINX1 ZNF558 DGCR2 SNX5 RAI14 ADCY6 BCAR3 PTGS2 RAB40C VPS28 NAPB MARVELD1 PDE4D GATD1 HSPH1 GPC3 MGP AIFM1 CHST10 MGST1 ZFP69 FBLN1 NF1 NAV2 NFIX PAXBP1 CORO2B TMEM41B SIKE1 RIC8A PRPF8 CPE C1S GOLGA3 PPL R3HCC1L AEBP2 FIG4 CD164 HLTF GADD45B EPHA3 CABIN1 TAFA5 TBC1D15 KDM4B RPN1 SLFN11 NLK PTPRU ERAP1 ARL4C USP13 CD151 GMIP PTPRN PRRT2 SLC9A8 TBK1 RIN3 PIH1D1 PSMA1 TAOK1 AMOTL2 TTI1 DKK1 LONP1 UBN2 MRPL28 DNAJC27 SEC62 ZMYM5 MORF4L1 ZNF136 TCAIM FRY GCC2 SLC16A14 CLASP1 MTCH1 MTX2 DEDD2 RPL29 CDC40 DACT1 GUCY1A2 CKB ENO1 DNAJC11 PLD3 SERPINB6 BCL2L13 DUS1L RPS14 PPP2R5C GGPS1 USP45 KCNJ2 SOD2 SYNGR3 RPL13 TTC7A ACTN1 RAD51C TBX3 RAPGEF6 BAG5 TP53INP1 RNASEH2B TRIM62 COL6A1 TPM4 APOD ATF7IP SLC67A1 ZNF813 RPL32 INO80C APLP2 HFE SUSD1 USP21 MYH9 SERPINE1 RPS11 TOP2A FIRRM TBCEL NEDD4 PLEKHA8 TRADD MYNN HIPK1 CDR2L DIXDC1 RAC1 ABCC2 KDM2A TACC1 CALD1 ABCB7 CHKB CNOT6L GASK1A GCHFR ASPN PEAK1 MDH1B CNOT4 PEX26 MMD DGKQ ECHDC1 TMEM51 SCRIB PARP10 OPLAH CCDC174 KBTBD6 ADTRP AGO2 PTHLH ZSWIM6 BMAL2 ANKFY1 FANCA CTSF SLC39A10 LMNB1 XG GLS MMGT1 BAG3 TPM1 SMAD9 PTN MYOF PBLD NPR3 PMP22 SYNJ2 MPDU1 SGCG IL4R ARMC9 JAK1 RABEPK MCRIP2 ITGB1BP1 CCDC61 WDR5 SERF2 GPC4 TLN1 LIG4 DAB2 HEG1 CEP95 GREM2 SLC7A2 FAS CAMK2D HYOU1 GLDN FBXL4 BEX4 ERGIC1 DRC9 ADAMTS2 ZBTB21 VEZT SERTAD4 COX10 RPS27 CCN4 CSNK1A1 SIRT6 ADISSP IQGAP1 DSTYK TENT5C CHMP6 HSPG2 ACBD5 MICAL2 ANXA2 CAMK1D BBS2 MT1E TCP1 ZKSCAN2 RHOF MAN1B1 COQ8A AP2A2 BLOC1S1 AHNAK ZNF790 SPATS2 TOB2 ENSA STK32B CMYA5 EPHB6 RPS27A SLC4A7 SLC22A15 TIMP3 MACF1 SNRNP200 NOP14 CAPN2 MAEA BCS1L TAGLN SULF1 CAPZA2 NR2C2 FAM219B UBE2K RPL7L1 YES1 STARD13 TPK1 SOCS5 BRI3 FHOD3 CAD FAM120A MUS81 HAUS8 SIK3 RAF1 CFAP36

Column: 12863_2017_569_MOESM10_ESM.xlsx-744mRNA_148miRNA-Target_Gene
Caption: combine with 148 common miRNAs along with 147 lncRNAs and 1382 circRNAs (Additional file **10**)  lncRNA-circRNA-miRNA-mRNA.xlsx LncRNAs and circRNAs predicted to share miRNA binding sites in common with target mRNAs (XLSX 8696 kb)
Genes (739): APLP2 LARP6 SLC7A2 SERTAD2 EDA2R CACNA1C AIFM1 PHACTR4 BAG5 YDJC TENT5C NFE2L1 SLC7A6 PGD MFGE8 USP40 PRPF40B DMAP1 RPS9 CLN3 CD151 DHFR DDX5 ARAF ANTXR2 GUSB PLS3 YTHDF3 UBAP2L GTF2H3 ARSJ GRINA TFRC ACLY ATP11A IRF7 PLA2G4A CCND1 POM121C IMPDH1 DCAF8 TPM1 ZBTB7A CDKN2AIP OCA2 MYC ASCC1 LRP12 TNXB ALDOA TTC3 EEF1A1 FANCA NFAT5 SIKE1 FOXO1 TMBIM1 ZNF3 SMAD3 GNPNAT1 ZNF526 ACTR2 CYTH1 ATP2B1 MCM3 SCAF8 MYO10 TLN1 SSB DNAJB4 RAP1A TSC2 PTPRU CLSPN FANCD2 MPDU1 ADAMTS1 ASCC3 RPS14 SOCS5 SMARCC2 SRRM1 COX10 RNF139 AKT3 JPH2 TBX3 TMTC3 NR1D2 DIXDC1 HAUS8 TLR4 RNF220 UGCG CTSB NANOS1 RHOC ADGRL2 IFNGR2 DYNC1H1 ZSWIM4 DHCR24 CLTC IGFBP3 PTBP3 SUMO3 PHKB NR2C2 ANXA2 PTPRF SAMHD1 VASP MCM4 PLEC BCL9L CDK16 CPT1C PRPF8 ITPA EXOG MRPL24 TMF1 CABIN1 ABCC5 NEK1 AP2A2 RPL19 TUBB4B UBE2H HIPK2 WSB1 TUT1 ZNF143 TSC22D3 CALR PLXND1 TP53INP1 NCKAP1 TAOK1 ANKRD54 FASN RBM10 NOP2 TRAPPC11 SETDB1 WDR45B BCS1L PTPN13 CAD CSRP2 RPS27 DDT H3C2 TOB2 RPL8 RPS3 PARD3 RFC1 ATG16L1 AP3M1 FLNA PPARD CAMK2D LRCH4 ZNF664 PACSIN2 APBA2 DDIT3 SFXN5 ERFE CKB RPL4 GAK NCSTN ABHD17C KIF13A VPS37B ZYX APC ULK3 DLGAP5 FGFR1 UBE2K MYLIP AKAP12 APP CDK12 DLST DNMT1 APBB1 CACNA2D3 DPP3 URGCP DCAF10 SLC27A1 UBXN6 BTBD3 ZC3H7A HSPA8 COQ8A INHBB ENAH SEC13 DGCR2 VPS35L ARRDC4 ZNF507 H2AC16 HSPG2 CD46 PTGS2 ACAA1 ASPH LRRFIP1 SEC24C TSC22D2 NYNRIN FOXO3 MMP7 NHSL1 CAB39 RNF146 HIC2 DDB1 ANPEP MMP11 RAC1 LIF EEIG2 SHKBP1 ACTG1 LTAP1 ATP2C1 RHOB EIF2B5 ITPR1 GLMP CHIC1 DZIP3 MORF4L1 TPT1 SNRNP200 UCP2 SDHA CDCA8 ADAMTS5 PPM1G KXD1 TBC1D15 PSME3 KANSL3 LAMP1 TUSC3 GOLGA3 BIRC3 KREMEN1 NDOR1 EIF4A1 HIGD1A ENO1 SHMT2 CUL4B VARS1 IMPA2 TIMP3 SMAD5 FCHO2 TCEA3 ZW10 CNOT4 THBS2 ZMAT3 TPM4 CNN3 RPS5 MGLL STAG2 DLG5 CPSF4 STK4 CCND3 PTK7 CFAP36 PYGL TMCO4 DYRK2 C5orf22 KBTBD6 ZNF639 GLG1 PAICS SQSTM1 AP2M1 SON ZBTB34 BBC3 SCRIB GTF2I GJA1 RPL29 OLFML2A SERPINE1 MBD1 NF1 SNX1 DUS1L FLNB AHNAK EIF4A2 THBS1 HDLBP CPAP MKI67 MT1E CCNF N4BP2 BRI3 ABCC1 SOD2 CDH2 ARNT BEX4 FRMD6 HACD2 FZD6 USP21 SORT1 H3C8 YAP1 NEGR1 TMEM107 ARRDC1 DVL2 RPS27A TNFRSF1B BDNF SIRPA ITGA7 TEAD1 SCD HMOX1 FADS1 ABR DUSP5 ACTB YES1 CXCL8 TNPO1 CHD3 NPM1 RNF41 SLC5A3 HSPH1 BCL2L2 ADISSP ATF7IP CHPF2 RBPJ COTL1 DNAJC11 MYH9 CEBPB CPNE1 NAP1L1 ELL PAXBP1 SMARCB1 CCT3 ATN1 PTPN4 GTPBP10 ATP5F1A SNAI2 CIAPIN1 HELLS PHB2 MAGED1 ANO6 RUNX1T1 SH3BP4 SP1 SENP3 MIF KCNK6 HIPK1 UBC ACADSB GOLGA4 STMN1 RANBP10 DKK1 MAP4 SERPINH1 SLC43A1 SPATA6 BCL2L13 TXNIP UBXN7 PARP16 CSDE1 NEK6 PMP22 DCTN1 NFIX FAM219B TCP1 ZSCAN18 GAPDH BMAL2 TMEM25 MECP2 RPL32 CDH6 SOX4 PPP6R3 RBM12B GMPR2 NUBPL SZRD1 EP400 SNRPA1 ZCCHC14 QDPR BRCC3 LBR TOMM22 SLC4A7 LETMD1 ACTR3B IFRD1 HCCS APCDD1 SUPT5H PITPNB CTIF RAC3 ITGA8 CXCL12 RUNX3 TUBA1B ZSWIM6 ACSF2 CSNK1E ZNF813 SMARCAD1 NMT1 RPL3 AMBRA1 DSTYK ESR1 RPL31 IRAK1 JMY IL6ST EDEM1 RPLP0 NDUFA10 ACIN1 MACF1 BAZ1A CCSAP COL1A1 NAV2 COL6A1 PLAU RACK1 P4HB KLF7 XPNPEP3 DHCR7 EXOC7 ANKFY1 NAPEPLD MRPS2 POLR2B DEDD DIP2A PINX1 MACIR CD164 HYOU1 KLC1 USP3 VMP1 RPS15A FOXN3 ALDH3A2 NT5DC3 NSD2 UBXN1 MFSD12 MCRIP2 PDGFRA VPS28 DNASE1L1 SLC25A3 AGO2 BSCL2 FADS2 USP14 SLC6A6 CHAC1 ZDHHC4 THADA COPS7A SPRY4 ASXL1 ROBO1 IGSF8 FKBP5 ARL6IP4 AP2B1 PDCD6IP PKM ATXN2L GCC2 NXPE3 DDX19B PKN3 RPL37A PIM1 MATR3 IPO4 TRIP10 CFH SYNJ2 TGM2 PTPRK VPS53 IFITM1 GSK3A RPP14 PRKAG1 EML4 DENND11 NOP14 DNM2 RPS18 TCEANC AMOTL2 FAS CANX PBXIP1 IL4R TENT5A EIF4G1 ZMYM1 CLUH ARRDC2 ZNFX1 NUCB2 ALS2 SNX5 CDK2 IGF2 DTYMK ZNF282 FAM120A IARS1 TUBA1C IBA57 DST S1PR3 RNASEH2B ZBTB21 UBE2D3 FEZ2 ATP5MF TUBB2A JMJD6 KDELR2 SLC3A2 ATIC UBE2O ENSA ELAC2 NVL UBN2 CD44 SPTAN1 CPE SERF2 ELK3 HNRNPL IQGAP1 KCTD21 GINS1 RPL7L1 ZNF263 MTF2 LEPR FIP1L1 CTNNA1 RAB40C DUSP1 PDXK NAGA SEC31A SLFN11 SLC16A13 C1RL PPIG NNT ZNF557 CASC3 WDTC1 IFFO1 NET1 MXRA7 ACADS RAPGEF6 CEP162 COL5A3 TMEM33 HAS2 QTRT2 CAPN1 CEP350 TMT1A TRIM32 ACTA2 ARF1 MGST1 PPL ADARB1 TCF19 CDR2L KIAA1671 RRAGD H1-4 KDM2A GART NOTCH1 PRELID3A TAF1D RBM26 KCTD10 UNG CARS1 CALD1 APOL2 GPD2 CMYA5 RPL13 ZBTB4 CSNK1A1 RGMA LDHA ACAP2 MYOF AEBP2 UBE2G1 TAF4 NDST1 ZEB2 RRAGC KDM4B THEM6 USF2 CACHD1 VGLL4 PHRF1 GPM6B EIF3L FIRRM SS18 CUX1 DAB2 ALPL FTH1 ARHGEF2 PCNT ACTN1 ACD SLC9A6 SRPK1 RBAK PAFAH1B1 CTDSP1 TACC1 ADM P3H3 ITPRIP MOV10 GLI3 CREBRF NAMPT PACS2 MMS19 LMNA BASP1 NR1H2 PKIG H4C12 DDX31 PTGS1 DGKE ARSB PLD3 TNPO3 PSD3 MYO6 NUAK1 MGAT4B GNG12 DNTTIP1 BIRC2 LCOR ARHGAP29 RNF185 WDR5 EFNB2 CPPED1 RPS10 NR3C1 PTPRN UBAC2 VPS54 ST6GAL1 TGFBR2 KLHL23 LMNB1 ALG13 CAPN15 TBC1D9B TOP2A CTTN FSTL1 CNOT6L KMT2A SNX9 NLK NACC1 GIPC1 HEG1 TJP1 ID3 ABCA1 ELOVL5

Column: 12863_2017_569_MOESM5_ESM.xlsx-lncRNA-name
Caption: clean reads. According to the annotation of the human genome sequence GENCODE Release 19, 11,**5**  lncRNA_differential expression.xlsx Differentially expressed lncRNAs identified by RNA-seq (XLSX 87 kb)
Genes (17): WTAP GAS6 LTBP2 PALLD LPCAT3 HIF1A WLS DST SLCO5A1 VCAN KIZ PDE4DIP CLTC SNX32 COLEC10 CFL1 CHIC2
